Paper: PMC3120728
Source: Rummagene, which extracts columns of genes from supplementary tables. Genes are given as human symbols even where the study used another organism, and not in the table's order.

Column: 1475-925X-10-41.nxml--Symbol
Caption: current history of voice disorders. All speakers were native Arabs with age range from **1**  Arabic digits used in the studyD1D2D3D4D5D6D7D8D9D10
Genes (6): ACKR2, CENPX, DIO2, DIO3, MAB21L3, UBA7
